Paper: PMC5006166 (part 26 of 26)
Source: Rummagene, which extracts columns of genes from supplementary tables. Genes are given as human symbols even where the study used another organism, and not in the table's order.

Column: srep32404-s2.csv--gene_31
Caption: Supplementary Information
Genes (2497): ABCA1, ABCA12, ABCA13, ABCA4, ABCA7, ABCB11, ABCB5, ABCC5, ABCC6, ABCC9, ABCF1, ABCF2, ABCG2, ABHD16A, ABHD17C, ABI3BP, ABLIM1, ABLIM3, ABO, ABRAXAS2, ABTB2, ACAD11, ACAN, ACBD6, ACKR1, ACO1, ACOT9, ACOXL, ACSF3, ACSM1, ACSS1, ACTN4, ADA2, ADAD1, ADAM10, ADAM12, ADAM19, ADAM22, ADAM23, ADAM28, ADAM32, ADAMTS16, ADAMTS17, ADAMTS5, ADAMTS6, ADAMTS9, ADAMTSL1, ADARB1, ADARB2, ADCY10, ADCY3, ADCY8, ADCY9, ADD2, ADGRD1, ADGRF1, ADGRF5, ADGRG6, ADGRL2, ADGRL3, ADPRS, ADRA1A, ADRA1B, ADRA1D, AEBP1, AFAP1, AFF1, AFF3, AFG2B, AGBL1, AGBL3, AGBL4, AGER, AGPAT1, AGTR2, AHCYL2, AHI1, AHRR, AIF1, AIFM2, AIG1, AJAP1, AK5, AKAP1, AKAP12, AKAP13, AKAP19, AKAP9, AKNA, AKNAD1, AKR1C3, ALCAM, ALDH18A1, ALDH1A2, ALDH1L1, ALDH2, ALDH9A1, ALG14, ALG6, ALG8, ALK, ALMS1, ALPK1, ALPL, ALX4, AMPH, ANGPT1, ANGPTL4, ANK2, ANKLE1, ANKMY2, ANKRD11, ANKRD12, ANKRD17, ANKRD22, ANKRD26, ANKRD44, ANKRD6, ANKS1B, ANO2, ANO3, ANO4, ANPEP, ANXA11, ANXA4, ANXA5, ANXA6, ANXA9, AOAH, AOX1, AP1G1, AP1S3, APCDD1, APEH, APLP2, APOBEC3H, APOBEC4, APOC1, APOM, APPBP2, APTX, ARB2A, ARG1, ARHGAP10, ARHGAP11B, ARHGAP15, ARHGAP20, ARHGAP24, ARHGAP31, ARHGAP35, ARHGAP42, ARHGEF28, ARHGEF3, ARID1B, ARID3A, ARID5B, ARK2C, ARL15, ARL8B, ARMC9, ARNT2, ARPC5, ARSG, ARVCF, ASAP1, ASCC2, ASIC2, ASPA, ASPH, ASTN1, ASTN2, ASXL3, ATCAY, ATE1, ATF6, ATF6B, ATG5, ATL1, ATM, ATOH7, ATP10A, ATP10B, ATP11A, ATP13A4, ATP2B4, ATP2C2, ATP6V0A4, ATP6V1B1, ATP6V1C2, ATP8A1, ATP8A2, ATP8B1, ATP9A, ATRNL1, ATXN2L, AUH, AUP1, AVEN, AVL9, AXIN1, B4GALNT3, BABAM1, BABAM2, BACE2, BACH1, BACH2, BAG6, BAIAP2L1, BANK1, BANP, BARX1, BARX2, BAZ1A, BAZ1B, BAZ2B, BBOX1, BBS5, BBS9, BCAP29, BCAR1, BCAS1, BCAS3, BCHE, BCL11A, BCL11B, BCL2, BCO2, BCR, BDNF, BEND5, BEND7, BFSP2, BID, BIN1, BIN2, BLK, BLM, BLMH, BLTP1, BLTP3A, BMAL1, BMAL2, BMP6, BMPER, BMPR1A, BNC2, BORCS7, BORCS8, BPIFA1, BPIFA3, BPIFC, BRAP, BRD1, BRD2, BRINP2, BRINP3, BRIP1, BSN, BTBD10, BTN2A1, BTN3A2, BTNL2, BTRC, C12orf42, C12orf56, C12orf75, C14orf132, C14orf39, C17orf78, C1QTNF7, C1orf159, C2, C22orf31, C2CD2, C6orf15, C6orf47, C6orf58, C7, C8B, C8orf34, CA10, CAB39L, CABS1, CACNA1A, CACNA1C, CACNA2D1, CACNA2D2, CACNA2D3, CACNA2D4, CACNB1, CADM1, CADM2, CADM3, CADPS, CADPS2, CALCA, CALD1, CALHM4, CALN1, CAMK1G, CAMK2B, CAMK4, CAMKK1, CAMKMT, CAMSAP1, CAMSAP2, CAMTA1, CANX, CAPN14, CAPN2, CAPN7, CAPSL, CARD9, CARMIL1, CASP8, CASQ2, CAST, CASZ1, CATSPER3, CATSPER4, CAV2, CBX7, CCDC102A, CCDC146, CCDC148, CCDC170, CCDC3, CCDC33, CCDC38, CCDC62, CCDC63, CCDC68, CCDC81, CCDC83, CCDC91, CCHCR1, CCM2, CCND1, CCND3, CCNJL, CCR2, CCT2, CD163, CD163L1, CD200, CD247, CD276, CD2AP, CD44, CD53, CD55, CD6, CD74, CD80, CDC37, CDC42, CDC42BPA, CDC42BPB, CDC42BPG, CDC42SE1, CDCA7L, CDCP1, CDH12, CDH13, CDH15, CDH2, CDH23, CDH26, CDH5, CDH6, CDH8, CDH9, CDK10, CDK12, CDK14, CDK5RAP1, CDK5RAP2, CDK8, CDKAL1, CDKN1B, CDKN2A, CDKN2B, CDSN, CEACAM20, CELA1, CELF2, CELSR1, CEMIP2, CENPP, CENPQ, CEP152, CEP43, CEP57L1, CEP89, CEP95, CERS6, CES1, CES5A, CETP, CFAP47, CFAP58, CFAP65, CFAP69, CFAP77, CFB, CFDP1, CFH, CFHR3, CFTR, CHD6, CHEK2, CHL1, CHN1, CHN2, CHRM3, CHRNA1, CHRNA3, CHRNA6, CHRNG, CHST11, CHST15, CHST3, CHST8, CIITA, CILK1, CILP, CILP2, CKAP5, CKM, CLASP2, CLCA1, CLCN6, CLDN10, CLDN14, CLDN2, CLEC12B, CLEC16A, CLEC4M, CLINT1, CLPTM1L, CLSTN2, CLTCL1, CLU, CLYBL, CMIP, CMTM7, CMTM8, CMTR1, CNDP1, CNDP2, CNGB3, CNNM2, CNOT1, CNOT2, CNPY3, CNTN1, CNTN5, CNTN6, CNTNAP2, CNTNAP4, CNTNAP5, CNTRL, COA8, COG3, COG5, COL11A2, COL12A1, COL13A1, COL14A1, COL18A1, COL19A1, COL1A2, COL22A1, COL23A1, COL25A1, COL26A1, COL28A1, COL2A1, COL4A1, COL4A2, COL4A3, COL4A4, COL5A1, COL8A2, COL9A3, COMMD1, COMMD10, CORIN, CORO7, COTL1, COX7B2, CPAMD8, CPB1, CPEB4, CPED1, CPLX2, CPM, CPN1, CPNE4, CPNE7, CPNE9, CPQ, CPS1, CPT1A, CPVL, CRACR2A, CRADD, CRB1, CREB3L2, CREB5, CREBL2, CRHR1, CRISPLD1, CRMP1, CRNKL1, CRP, CRTC1, CRTC3, CRX, CRYAA, CRYL1, CSF1R, CSGALNACT1, CSMD1, CSMD2, CSMD3, CSNK2A1, CSNK2A2, CSRNP3, CSRP1, CST2, CSTA, CT83, CTDSPL, CTIF, CTNNA2, CTNNA3, CTNNBL1, CTSH, CTU2, CUBN, CUL9, CUX1, CWH43, CXADR, CXCL12, CYB5A, CYP1B1, CYP27C1, CYP2C19, CYP2C8, CYP4F22, CYP4F8, CYP7B1, CYRIB, CYTH1, DAAM1, DAB1, DAB2, DACH1, DAGLA, DAPK1, DARS1, DBN1, DBNDD1, DBNL, DCAKD, DCBLD1, DCC, DCDC1, DCDC2, DCHS1, DCHS2, DCLK1, DCLK2, DCLK3, DCP1B, DCST1, DCSTAMP, DCT, DCUN1D5, DDR1, DDX31, DDX39B, DEF8, DENND10, DENND1A, DENND1B, DENND2A, DENND3, DENND4A, DENND4B, DEPDC5, DERA, DEUP1, DGKB, DGKH, DGKQ, DHODH, DHRS3, DHX16, DIO1, DIP2C, DKK3, DLC1, DLG2, DLGAP1, DMD, DMPK, DMRT1, DNAAF9, DNAH11, DNAH3, DNAH6, DNAH8, DNAH9, DNAJC16, DNAJC24, DNAJC6, DNASE2B, DNER, DNM3, DNMBP, DNMT3B, DNTTIP1, DOCK1, DOCK2, DOCK3, DOCK4, DOCK5, DOCK7, DOCK8, DOCK9, DOK6, DOT1L, DPEP1, DPF3, DPH2, DPP10, DPP8, DPY30, DPYD, DPYSL2, DRAM1, DRC4, DRD2, DROSHA, DSCAM, DSCAML1, DSE, DSTYK, DTHD1, DTNB, DTWD2, DTX4, DUS4L, DUSP14, DUSP16, DYM, DYNC1I1, DYNC2H1, DZANK1, E2F1, E2F3, EBF1, EBF3, EBF4, ECI2, ECM2, EED, EEPD1, EFCAB11, EFCAB14, EFCAB6, EFEMP1, EFHC2, EGFLAM, EHMT1, EHMT2, EIF2AK1, EIF2B3, EIF2S1, EIF3A, EIF3F, EIF3K, EIF3L, ELAVL4, ELF1, ELL, ELMO1, ELP1, EMC8, EMILIN2, EML2, EML6, ENAH, ENPEP, EPHA5, EPHX1, EPO, EPSTI1, ERAP2, ERBB3, ERBB4, ERCC4, ERCC5, ERG, ERGIC1, ERICH3, ERN2, ERO1A, ERO1B, ERP44, ESPL1, ESR1, ETAA1, ETFB, ETV6, EVA1C, EXOC1, EXOC4, EXOSC2, EXT1, EYA1, EYA2, EYA4, EYS, F13A1, F2, FA2H, FADS1, FAM110B, FAM124B, FAM13A, FAM149A, FAM171A1, FAM184B, FAM217A, FAM234A, FAM3C, FAM78B, FANCA, FARP1, FARS2, FARSA, FAS, FASTKD2, FAT1, FAT3, FAT4, FBLIM1, FBLN1, FBLN2, FBXL17, FBXL20, FBXL22, FBXL7, FBXO11, FBXO15, FBXO21, FBXO38, FBXO42, FBXW11, FCGR2A, FDFT1, FECH, FEN1, FERRY3, FGD5, FGD6, FGF10, FGF12, FGF13, FGF14, FGG, FGGY, FHIT, FHOD3, FKBP6, FKTN, FLACC1, FLNB, FLOT1, FLT1, FMN1, FMN2, FMNL2, FN1, FNBP1L, FNDC3B, FNDC8, FOCAD, FOLR1, FOS, FOXE1, FOXK1, FOXN3, FOXP2, FRA10AC1, FREM1, FREM2, FRMD3, FRMD4A, FRMD6, FRMPD2, FRMPD4, FRY, FSTL4, FTO, FUBP3, FUT2, FUT7, FXN, FXYD1, FXYD3, FYB1, G6PD, GABBR2, GABRB1, GABRB2, GABRG3, GABRP, GABRR2, GADL1, GAL, GALNT13, GALNT14, GALNT17, GALNT18, GALNT3, GALNT5, GALNTL5, GALNTL6, GALP, GAP43, GAREM1, GARIN2, GATA3, GATAD2A, GATAD2B, GBE1, GCKR, GDF5, GEMIN7, GET1, GFAP, GFOD1, GFRA1, GGT1, GIGYF1, GJB2, GK, GLI2, GLI3, GLIPR2, GLIS2, GLIS3, GLT1D1, GLT8D1, GLT8D2, GMDS, GNA12, GNA14, GNA15, GNAI1, GNAO1, GNAS, GNG2, GNG4, GNG7, GNL3, GNPTAB, GOLGA1, GOLGA3, GOLGB1, GOLM1, GP1BA, GP6, GPA33, GPALPP1, GPANK1, GPATCH2, GPC5, GPC6, GPLD1, GPM6A, GPR137C, GPR149, GPR156, GPR158, GPR160, GPR176, GPR183, GPR19, GPR35, GPR37, GPR65, GPR88, GRAMD1B, GRB10, GRB2, GREB1, GRIA4, GRID1, GRID2, GRIK1, GRIK2, GRIK4, GRIN2A, GRIN2B, GRIP1, GRK5, GRM1, GRM5, GRM7, GRM8, GRXCR1, GSAP, GSDMA, GSDMB, GSDME, GSG1, GSG1L, GSTA4, GSTM1, GTF2F1, GTF2H1, GTF2H4, GUCY1A1, GUCY1A2, GYPC, HAL, HAO1, HAPLN1, HAUS1, HBA1, HBB, HBG1, HBZ, HCFC2, HDAC4, HDAC9, HECW1, HEPHL1, HERC2, HFE, HHLA2, HIBADH, HIBCH, HIC2, HIF1AN, HIF3A, HINT3, HIP1, HIRA, HIVEP3, HK2, HKDC1, HLA-B, HLA-C, HLA-DPA1, HLA-DPB1, HLA-DQB1, HLA-DRA, HLA-DRB1, HLTF, HMCN1, HMCN2, HNF1A, HNF1B, HNF4G, HNRNPAB, HORMAD2, HOXC4, HPR, HPSE, HPSE2, HS3ST3A1, HS6ST3, HSD11B1, HSD17B12, HSD17B8, HSDL2, HSF2, HSPA14, HSPA1L, HSPB8, HSPE1-MOB4, HTR4, HTR7, HTT, HUNK, HYCC1, HYDIN, IBSP, ICA1, ICAM3, ICAM5, IDO2, IFIT1B, IFNL3, IFNLR1, IFRD1, IFT74, IFT80, IGF2BP1, IGF2BP2, IGF2R, IGLL1, IGSF21, IKZF3, IL10, IL12B, IL12RB2, IL13, IL17F, IL17RA, IL17RD, IL17REL, IL18R1, IL1RAP, IL21R, IL26, IL2RA, IL2RB, IL33, IL33R, IL36B, IL38, IL40, IL5RA, IL7R, ILDR1, ILF2, ILF3, ILRUN, IMMP2L, IMPG2, INAVA, INO80, INPP4B, INPP5A, INPP5B, INSIG2, INSR, INTS11, INTS13, INTS2, IP6K3, IPCEF1, IPMK, IPO11, IPO8, IQGAP2, IQSEC1, IQSEC3, IRAG1, IRAG2, IRAK4, IREB2, IRF4, IRF5, IRS1, ISM1, ITCH, ITFG1, ITGA3, ITGA4, ITGA8, ITGAM, ITGAX, ITGB8, ITIH1, ITIH3, ITIH5, ITPA, ITPK1, ITPKB, ITPR1, ITPR3, ITPRID2, ITSN1, IVD, IZUMO1, JADE2, JAG1, JAKMIP1, JAKMIP3, JAML, JARID2, JAZF1, JMJD4, JPH1, JPH3, KANK1, KANSL1L, KAT2B, KAZN, KBTBD12, KCNAB1, KCNAB2, KCNB1, KCND2, KCND3, KCNG2, KCNH1, KCNH8, KCNIP1, KCNIP4, KCNJ6, KCNK10, KCNK17, KCNK2, KCNK5, KCNMA1, KCNMB3, KCNN3, KCNQ1, KCNQ3, KCNQ5, KCNT2, KCNU1, KCTD16, KDM1A, KDM4C, KIAA0319L, KIAA1217, KIAA1549L, KIAA1671, KIAA1958, KIF13B, KIF16B, KIF1B, KIF20B, KIF26B, KIF6, KIF7, KIFC3, KIRREL1, KIRREL3, KITLG, KLF12, KLF5, KLHL22, KLHL32, KLHL33, KLHL7, KPNA5, KRT1, KRT33A, KRT73, KYNU, L3MBTL4, LACTB2, LAMA1, LAMA2, LAMA3, LAMC3, LARGE1, LARGE2, LARS2, LBX1, LCOR, LDLRAD4, LEF1, LEKR1, LEMD2, LEPROTL1, LGALS13, LGMN, LGR4, LHFPL2, LHFPL3, LHFPL5, LHFPL6, LHX6, LIFR, LILRB4, LIMCH1, LIN28A, LIN7C, LINGO2, LIPC, LLGL1, LMBRD2, LMNTD1, LMTK1, LNX2, LOXHD1, LOXL1, LPAR1, LPP, LRBA, LRIG1, LRMDA, LRP1, LRP1B, LRP2, LRP4, LRP5, LRPAP1, LRRC2, LRRC20, LRRC31, LRRC34, LRRC4C, LRRC69, LRRC7, LRRIQ4, LRRK2, LRRTM4, LSM11, LSM4, LSP1, LSS, LST1, LTA, LTA4H, LTBP1, LTBP2, LTC4S, LTF, LUC7L, LUZP1, LXN, LY6G5B, LY6G6F, LY6K, LYN, LYST, LZTR1, LZTS2, MACF1, MAD1L1, MAGI1, MAGI2, MAGI3, MAGOH, MAK, MAML1, MAML2, MAMLD1, MAN2B2, MAP2K5, MAP3K13, MAP3K19, MAP3K5, MAP3K7, MAP3K8, MAP4K4, MAPK10, MAPK4, MAPKAP1, MAPT, MARK3, MARK4, MAST3, MAST4, MATN2, MBP, MBTPS2, MC1R, MCAT, MCC, MCCC2, MCF2L, MCHR2, MCM3AP, MCM5, MCPH1, MCTP1, MCTP2, MDGA2, ME2, MEAF6, MECOM, MED13, MED24, MED27, MEF2C, MEF2D, MEGF11, MEGF9, MEOX2, MERTK, METTL24, MEX3C, MFHAS1, MFN2, MGAT4C, MGAT5, MGST2, MGST3, MIA3, MICA, MICAL2, MICAL3, MIIP, MIMS1, MINDY4, MIS18BP1, MITF, MKKS, MKX, MLF1, MLLT10, MLX, MMAB, MMP17, MMP2, MMS22L, MN1, MNAT1, MOB3B, MOB4, MOGAT1, MORC1, MPP4, MPP7, MPPED2, MPRIP, MRAS, MRPL37, MRPL4, MRPL43, MRPL47, MRPL48, MRRF, MS4A6A, MSH3, MSH5, MSI2, MSRA, MSRB3, MTAP, MTCL1, MTDH, MTF1, MTG1, MTHFD2L, MTMR3, MTURN, MTUS1, MTUS2, MTX1, MUC16, MUC21, MUC22, MUSK, MVB12A, MVB12B, MVK, MX2, MXI1, MXRA7, MYB, MYEF2, MYH14, MYH6, MYH7B, MYH9, MYLK, MYLK4, MYNN, MYO15A, MYO16, MYO18B, MYO19, MYO1D, MYO3B, MYO5A, MYO5B, MYOF, MYOM2, MYPN, MYT1, NAA25, NAA60, NAALADL2, NACA2, NACC2, NALCN, NALF1, NAP1L4, NAT8, NAV2, NAV3, NBAS, NBEA, NCAM2, NCAPH2, NCK2, NCKAP5, NCOA1, NCOA6, NCOA7, NCOR2, NCR3, NDC80, NDFIP1, NDP, NDST1, NDST4, NDUFA13, NDUFB10, NDUFB6, NDUFB9, NDUFS4, NEDD4, NEDD4L, NEDD9, NELFE, NELL1, NELL2, NETO1, NF1, NFASC, NFATC2, NFIB, NFIC, NFKB1, NFKBIL1, NFRKB, NHS, NIBAN1, NID1, NIN, NIPAL4, NIPBL, NKAIN2, NKAIN3, NKX2-3, NKX2-6, NLGN1, NLGN4X, NLRC4, NLRC5, NLRP1, NLRP11, NLRP13, NLRP9, NMNAT2, NMT1, NOC3L, NOD2, NOL4, NOS1, NOX4, NPAS2, NPAS3, NPLOC4, NPRL3, NR3C2, NR5A2, NRG1, NRG3, NRG4, NRIP1, NRP2, NRXN2, NRXN3, NSD1, NSF, NSRP1, NT5DC1, NTM, NTMT1, NTN1, NTNG1, NTNG2, NTRK2, NTRK3, NUDCD1, NUDT17, NUDT8, NUFIP1, NUGGC, NUP205, NUP210, NUP35, NUP37, NUP58, NUP62, NVL, NWD2, NXPE1, NXPE4, NXPH1, NXPH2, OARD1, OAS3, OBP2A, OLA1, OLFM3, OLFML2B, ONECUT3, OPCML, OPRM1, OPTN, OR10J1, OR12D3, OR2L13, OR51B2, OR51B5, OR51B6, OR51E2, OR51F1, OR51I1, OR52I2, OR8A1, OR9Q1, OSBP2, OSBPL10, OSBPL3, OSBPL5, OSBPL8, OSGIN1, OSM, OSTM1, OTOG, OTOGL, OTUD3, OTUD7A, P2RY12, P2RY2, PAAF1, PAG1, PALM2AKAP2, PALS1, PANK1, PAPSS1, PARD3, PARD3B, PARK7, PARP1, PARVA, PATJ, PAX5, PAX8, PAX9, PBX1, PBX2, PC, PCCA, PCDH11X, PCDH15, PCDH9, PCIF1, PCM1, PCMTD1, PCSK2, PCSK5, PCSK6, PDE10A, PDE11A, PDE1C, PDE3A, PDE4A, PDE4B, PDE4D, PDE6C, PDE6D, PDE7B, PDE8A, PDE8B, PDGFD, PDGFRL, PDILT, PDSS1, PDXDC1, PDZRN3, PDZRN4, PEBP4, PEPD, PEX14, PGBD1, PGLYRP3, PGR, PHACTR1, PHACTR2, PHACTR3, PHEX, PHF2, PHF20, PHRF1, PIAS2, PIEZO2, PIGN, PIGQ, PIGU, PIK3CB, PIK3CG, PIK3IP1, PIP5K1B, PITPNC1, PITRM1, PIWIL4, PKD2, PKD2L1, PKHD1, PKIA, PKNOX2, PLA2G3, PLA2G4A, PLA2G4C, PLA2G4F, PLA2G6, PLB1, PLCB1, PLCE1, PLCG2, PLCL1, PLCL2, PLCXD3, PLD5, PLEKHA6, PLEKHA7, PLEKHD1, PLEKHG1, PLEKHM3, PLK3, PLOD1, PLPP3, PLPPR1, PLS1, PLS3, PLXDC2, PLXNA4, PMEPA1, PML, PNO1, PNPLA5, PNPLA6, POC1B, PODN, POLI, POLQ, POLR1D, POLR1H, POLR3C, POP4, POPDC1, POU2AF1, POU2F1, POU2F3, POU5F1, PPA2, PPAN, PPARA, PPARD, PPARGC1A, PPFIBP1, PPFIBP2, PPHLN1, PPIH, PPIL2, PPM1H, PPP1R18, PPP1R9B, PPP2R1B, PPP2R2B, PPP2R2C, PPP4R3A, PPP6R3, PPT1, PRB2, PRCP, PRDM10, PRDM11, PRDM14, PRDM15, PRDM16, PRDM7, PREX1, PREX2, PRICKLE1, PRICKLE2, PRIM2, PRKAA1, PRKAG2, PRKAR2B, PRKCB, PRKCH, PRKCQ, PRKG1, PRKN, PRL, PRMT1, PRMT8, PRNP, PROM1, PRPF18, PRR16, PRR5, PRR5L, PRRC2A, PRUNE1, PSAT1, PSCA, PSMA4, PSMB4, PSMD3, PSORS1C1, PSORS1C2, PTBP3, PTCH2, PTCHD1, PTGES, PTGFR, PTGIR, PTGS2, PTHLH, PTK7, PTPA, PTPDC1, PTPN14, PTPN2, PTPN21, PTPN9, PTPRD, PTPRE, PTPRG, PTPRJ, PTPRK, PTPRM, PTPRN2, PTPRR, PTPRT, PTPRZ1, PUM1, PVALEF, PXDNL, PXMP4, PYGL, PYROXD2, QSER1, QTGAL, RAB10, RAB14, RAB20, RAB3C, RAB3GAP1, RAB40C, RAB4B, RAB5A, RAB6B, RABGAP1L, RAC2, RAD1, RAD21, RAD51B, RAI14, RALY, RAMP1, RANBP1, RANBP17, RANBP3L, RAP1GAP2, RAPGEF1, RARB, RARRES1, RARS1, RASAL2, RASGEF1C, RASGRF1, RASGRF2, RASGRP3, RASL10B, RASSF5, RAVER1, RBFOX1, RBFOX2, RBL2, RBM11, RBM26, RBP1, RBP4, RCAN2, RCL1, RCVRN, RDH5, RECQL, RELA, RELN, REPS2, RERG, RFC2, RFT1, RFTN1, RFX3, RGMA, RGS14, RGS5, RGS6, RGS7, RHBDL1, RHD, RHOG, RHPN2, RIC8B, RIIAD1, RIMS1, RING1, RIPK4, RIT1, RIT2, RMDN2, RNF144B, RNF149, RNF150, RNF152, RNF181, RNF182, RNF212, RNF220, RNF43, RNF5, RNF7, RNGTT, RNLS, ROBO2, ROPN1, ROR1, ROR2, RORA, RORB, RORC, RPA3, RPE65, RPRD2, RPS11, RPS6KA2, RPS6KA5, RPTOR, RRBP1, RRM1, RSBN1, RSPH1, RSPH14, RSPO2, RSRP1, RSU1, RTEL1, RTF2, RTP3, RUBCN, RUNDC3B, RUNX1T1, RUNX2, RXFP2, RXRB, RYR2, RYR3, S1PR2, SAFB2, SAMD12, SAMD14, SAMD4A, SAMD9L, SAMM50, SAR1A, SASH1, SATB1, SATB2, SAXO1, SBF1, SBF2, SCAI, SCAND3, SCAPER, SCD5, SCFD2, SCG3, SCGB1A1, SCHIP1, SCIN, SCLT1, SCML4, SCN1A, SCN2B, SCN3A, SCN7A, SCN8A, SCNN1B, SCTR, SCUBE1, SDC2, SDK1, SDK2, SDR9C7, SEC13, SEC16B, SEC23A, SECTM1, SEL1L3, SELENOW, SEMA3A, SEMA3C, SEMA3E, SEMA4G, SEMA6B, SEMA7A, SENP6, SERAC1, SERGEF, SERPINA1, SERPINB5, SERPINE3, SETBP1, SEZ6, SEZ6L, SEZ6L2, SF3B1, SFMBT1, SFRP1, SFSWAP, SFTA2, SFTPD, SGCD, SGCG, SGCZ, SGIP1, SGK1, SGPL1, SGSH, SGSM1, SH2B3, SH3BP5, SH3GL2, SH3RF1, SH3TC1, SHANK2, SHC4, SHISA6, SHISA9, SHKBP1, SHQ1, SHROOM3, SIAH3, SIGIRR, SIM1, SIPA1L1, SIPA1L3, SIRPA, SIRT4, SIX6, SKAP1, SKIC2, SKIL, SLAIN2, SLC10A7, SLC12A8, SLC12A9, SLC13A1, SLC13A3, SLC14A1, SLC14A2, SLC15A1, SLC15A4, SLC17A3, SLC17A8, SLC18A2, SLC19A3, SLC1A2, SLC22A1, SLC22A12, SLC22A2, SLC22A3, SLC24A3, SLC24A5, SLC25A37, SLC25A43, SLC26A3, SLC26A5, SLC26A9, SLC28A1, SLC28A3, SLC29A3, SLC2A11, SLC2A13, SLC2A9, SLC30A6, SLC30A8, SLC34A1, SLC35D2, SLC35F1, SLC35F3, SLC35F4, SLC36A4, SLC38A7, SLC39A1, SLC39A10, SLC39A11, SLC39A8, SLC45A2, SLC47A1, SLC4A4, SLC4A5, SLC5A12, SLC67A1, SLC6A13, SLC6A17, SLC6A19, SLC6A20, SLC6A3, SLC6A5, SLC7A8, SLC7A9, SLC8A1, SLC8A3, SLC9A1, SLC9A4, SLC9A8, SLC9A9, SLCO1B1, SLCO5A1, SLIT1, SLIT2, SLIT3, SLX4, SMAD1, SMAD3, SMAD7, SMAP2, SMARCA2, SMC6, SMG6, SMIM8, SMOC1, SMOC2, SMTN, SMU1, SMURF2, SMYD3, SNCA, SND1, SNRNP48, SNRPC, SNRPD3, SNTA1, SNTB1, SNTG1, SNX13, SNX24, SNX27, SNX29, SNX6, SNX9, SOAT1, SOD2, SORBS1, SORBS2, SORCS1, SORCS3, SORL1, SOX17, SOX5, SOX6, SP100, SP7, SPAG16, SPARCL1, SPAST, SPATA13, SPATA31E1, SPATA33, SPATA6L, SPATS2L, SPEF2, SPEN, SPHKAP, SPIDR, SPINK8, SPINT1, SPMIP2, SPOCK3, SPON1, SPRED3, SPSB1, SPSB4, SPTA1, SPTBN1, SPTBN4, SPTBN5, SQOR, SRBD1, SRCIN1, SRD5A2, SRFBP1, SRGAP1, SRP72, SRPK1, SRRM4, ST6GALNAC3, ST8SIA2, ST8SIA6, STAMBPL1, STARD13, STARD3NL, STAT3, STAT4, STAT5B, STIM1, STIMATE-MUSTN1, STK10, STK11, STK24, STK26, STK3, STK31, STK32A, STK32C, STK36, STK38L, STK39, STK40, STMN2, STOX1, STOX2, STPG2, STRN4, STXBP5, STXBP6, SUGCT, SULF2, SULT1B1, SULT2B1, SULT4A1, SUMF2, SUN5, SUSD4, SUV39H2, SV2B, SV2C, SVEP1, SVIL, SWAP70, SYCE3, SYCP1, SYK, SYNDIG1, SYNE1, SYNJ2, SYNJ2BP, SYNPO, SYT1, SYT14, SYT17, SYT9, TAB2, TACC1, TACC2, TACC3, TAF15, TAF3, TAF4, TAF5L, TAFA2, TAFA5, TANC1, TANC2, TAP1, TBC1D1, TBC1D21, TBC1D22A, TBC1D26, TBC1D2B, TBC1D31, TBC1D5, TBC1D9, TBCA, TBCEL, TBCK, TBX10, TBX2, TBX21, TBXAS1, TCERG1, TCF19, TCF25, TCF3, TCF4, TCF7L1, TCF7L2, TCP11, TDO2, TECPR1, TECRL, TECTB, TEKTL1, TENM1, TENM2, TENM4, TERT, TESK2, TESMIN, TESPA1, TET2, TEX12, TEX36, TFAP2B, TFAP2D, TFB1M, TFDP2, TFF1, TFR2, TFRC, TGFB1, TGFB2, TGFBR2, TGFBR3, THADA, THBD, THOC1, THPO, THRB, THSD4, THSD7A, THSD7B, TIAM1, TIAM2, TICRR, TIMELESS, TIMM21, TIMM23, TIMP2, TIMP3, TIPARP, TIRAP, TJAP1, TJP2, TLE4, TLL1, TLR1, TLR10, TM7SF2, TM7SF3, TMC2, TMCO1, TMEM108, TMEM131L, TMEM132B, TMEM132C, TMEM132D, TMEM183A, TMEM201, TMEM213, TMEM233, TMEM248, TMEM254, TMEM258, TMEM263, TMEM39A, TMEM51, TMEM79, TMEM87A, TMOD1, TMPO, TMPRSS15, TMPRSS4, TMPRSS6, TMTC1, TMTC2, TNFRSF11A, TNFRSF11B, TNFRSF13B, TNFRSF19, TNFSF15, TNIP1, TNKS, TNNT2, TNNT3, TNPO3, TNR, TNRC6B, TNS1, TOGARAM1, TOMM40, TOP3B, TOPAZ1, TOX2, TP63, TP73, TPM4, TPPP, TPTE2, TRAM2, TRAPPC11, TRAPPC3, TRAPPC9, TRDMT1, TRDN, TREM1, TRIM10, TRIM15, TRIM31, TRIM33, TRIM41, TRIM46, TRIM9, TRMT2A, TRPM3, TRPM8, TRPS1, TSHZ2, TSLIG3B, TSPAN11, TSPAN14, TSPAN15, TSPAN18, TSPAN9, TSPEAR, TSPYL5, TSSK6, TTC3, TTC6, TTC7A, TTL, TTLL11, TUBD1, TUBGCP3, TUSC3, TXNRD2, TYK2, TYMP, TYR, UBA6, UBASH3B, UBE2D2, UBE2E2, UBE2J1, UBE2L3, UBE2Q2, UBE2V1, UBE3C, UBE4B, UBLCP1, UBQLNL, UBXN11, UBXN4, UCK2, UFSP1, UGGT2, UGT1A10, UGT3A2, UHRF1, ULK4, UMOD, UMODL1, UNC13C, UNC5C, UNC5D, UNCX, UPB1, UPK1B, UQCC1, UQCC2, URI1, UROC1, USF3, USH2A, USP14, USP22, USP3, USP40, USP43, USP47, USP53, USP8, UST, UTP25, UTRN, UTS2B, VARS2, VASH2, VAT1L, VAV1, VAV2, VAX2, VEZT, VIT, VLDLR, VMP1, VPS13B, VPS37A, VRK1, VRK3, VSIG2, VSTM1, VSTM2A, VSTM4, VWA3B, VWA7, VWA8, VWF, WAPL, WASL, WDFY3, WDFY4, WDPCP, WDR12, WDR20, WDR25, WDR33, WDR37, WDR72, WDR82, WHR1, WIPF1, WIPF2, WIPF3, WLS, WNK2, WNT16, WNT3, WNT3A, WNT4, WRN, WWC1, WWOX, WWTR1, XIRP2, XKR4, XKR6, XKR9, XPO7, XRN1, XYLT1, YBX3, YDJC, YEATS2, YES1, ZAN, ZBP1, ZBTB11, ZBTB20, ZBTB38, ZBTB46, ZBTB7C, ZC3H3, ZC3H7A, ZC3HAV1, ZDHHC19, ZDHHC2, ZDHHC6, ZFHX3, ZFP90, ZFP91, ZFPM2, ZFYVE28, ZGPAT, ZHX2, ZMAT4, ZMIZ1, ZMYND11, ZNF112, ZNF165, ZNF207, ZNF229, ZNF276, ZNF282, ZNF300, ZNF311, ZNF318, ZNF366, ZNF385B, ZNF385D, ZNF395, ZNF396, ZNF407, ZNF415, ZNF423, ZNF468, ZNF488, ZNF516, ZNF521, ZNF555, ZNF608, ZNF638, ZNF652, ZNF667, ZNF697, ZNF704, ZNF71, ZNF732, ZNF784, ZNF789, ZNF81, ZNF83, ZNF831, ZNF844, ZRANB3, ZSCAN12, ZSCAN26, ZSCAN31, ZSWIM3, ZWINT
